Paper: PMC9637834
Source: Rummagene, which extracts columns of genes from supplementary tables. Genes are given as human symbols even where the study used another organism, and not in the table's order.

Column: Table_1.xlsx-S2-gene
Caption: severer pathological stage (P < 0.001), and lymph node metastasis (P = 0.039) ( **Supplementary Table S1**)  Click here for additional data file
Genes (476): MROH6, NOL3, MDFIC, ZBTB46, BOP1, CPEB1, AXL, TP53I11, OCA2, SOX1, SIM2, SPMIP8, DBX1, MACF1, KCNJ8, FBXO27, TRPM1, CHLSN, PIP4K2B, THSD1, EEF1D, DNASE1L2, RAB3IP, NR2E1, TRABD2A, PHOX2B, KAZALD1, MAST3, ABCA4, SNTG2, SOSTDC1, ADCY4, FOXG1, SATB2, CIT, SLC11A1, TNXB, SEMA4B, DBX2, HSPG2, MGP, NCALD, RAB37, GLT1D1, FLT1, MYO5C, LDAH, TLX3, ADGRL4, FER1L5, TYMP, NPHS2, GSTM5, FGGY, COL11A2, AFAP1, PPP1R16B, TXNRD2, AQP5, FBXL16, SDC3, C3orf62, GJD2, MMP15, COL1A2, MPP2, ZMIZ1, KLF14, SPRED3, NXPH1, MNMIP1, PCDHB7, PARD6A, HOPX, QTGAL, CD82, PKM, SRPK2, H2BC12, STAP2, C1QL3, NSD1, ANKS1B, TBR1, PARVA, DNAJC6, LYL1, TNFRSF8, NCOR2, ZNF236, MACROH2A1, OTULIN, PROK2, TGM7, FGL2, SULT1C4, SYNGAP1, ALKAL1, CCDC134, LRMDA, SMOC2, BEND4, KCNQ4, KCNK13, SLC39A14, FABP3, FAM167B, LDLRAD4, SLC27A6, PPP1R14A, PAPLN, SKAP1, SYDE1, ST6GALNAC6, HAND2, BTBD17, TNFRSF1A, ANXA2, TIPE3, PPFIA2, MYH13, ANO8, BNC1, ISL1, TRIM31, FIG4, CAPN2, PEBP4, REG3G, ANKRD23, SERP2, PITX2, DEFB124, HAND1, TESPA1, HOXC4, SUFU, FBXO5, RPL36, CDKN1C, PDE4A, DRD4, TBXT, PNMA2, RAB8B, CLDN6, ZNF703, OSR2, MAP3K11, FZD5, LASP1, RFX1, LOXL2, XKR6, SORBS2, ARHGEF1, GPSM1, ZNRF2, CHRNA5, NBL1, SPMIP5, PLAC9, IL23A, GABRB2, BSX, DOCK2, CRACDL, LTBP4, DAPK1, PSKH2, SP8, SCN1B, CD81, PAX3, ADCY9, CEMP1, HIF3A, CDK2AP1, CCNI2, HPCAL4, LEF1, BHMT, MYH14, SUSD4, CCDC33, GSDME, FAM53B, HSF4, CNP, APOL3, OTX2, ATP5MC2, SND1, RNF207, ZIC4, MSC, NCK2, SLC43A3, IGF1R, TACSTD2, MPC2, TGFBR1, ARL11, C1QL4, EVI5L, DMRT1, LY6G5C, SKAP2, NRP2, MEIOC, RASGEF1C, DDIT4L, MKX, OTP, LMO7, ANKMY1, B4GALT6, HLA-F, CYS1, TOM1L1, LPP, VAMP5, SLC38A11, PITX1, LIME1, DYNLT5, MSX1, NEURL1, TRAK1, SRRM4, TSSK6, PHACTR1, CTNND2, PSD3, ESAM, TMEM87B, TULP1, KLHL21, PCYT2, DLEC1, PLXND1, PRDM6, NUAK1, PRR15, CACNA1C, TBX1, PGLYRP1, WNT3, HAGH, SFRP4, NIBAN1, TRABD, AGPAT2, PCBP1, HOXD8, PRDM16, MYEF2, CLGN, CEACAM4, ABCB6, KLC2, NAPSA, SIX2, SF3B3, MACROD1, THY1, ARID3A, SLC4A11, PRSS27, ADAM19, AHRR, GSX2, COMTD1, IRX2, PAX6, EVX1, KCNH3, PARP15, REC8, ADAM32, TCF21, PAX9, FBRSL1, EPHA10, SLC22A4, SUMO3, GRIK2, FGFR2, TAGLN, CCDC184, BMAL2, CD8A, NABP1, EYA4, DAGLA, ZNF532, KCNK9, ELF5, PRDM13, NAA25, DIP2C, GCM2, SNX29, DLGAP1, TRIM54, ZBTB42, BCAS4, KIFC2, CD55, CERS2, S1PR3, RIPOR2, B3GNT9, RIN1, SCD, HOXD11, SNRPF, CMTM2, SLIT1, TMEM108, RIMS2, NRXN2, FN1, ASGR1, MC3R, HMGA1, RUSC1, PCDHGA4, B3GALT4, RNF39, OTUD7A, PTGR3, CST9, LUZP1, SEMA6C, ECRG4, ADAMTSL3, PLEKHN1, CYRIA, RAP1GAP2, UPF1, BCL6B, SEMA4D, PRRT1, HOXA9, TFAP2A, HOXD10, ACTC1, PROCA1, RASSF2, CYP26C1, FAM110B, SIGIRR, IRX1, ALX1, NKX2-5, CD38, CPNE2, SSBP4, LPAR5, IFRD1, ADAMTS18, SOX9, MAP10, GFRA1, KCTD1, DENND1C, PCSK2, DIO3, HOXB2, AS3MT, UCN, FEZF2, BIK, MMP2, CLDN10, COL5A2, GRAMD1A, NEURL4, TBX15, EMX2, MATN4, SERPINB9, MTARC1, RASGEF1A, SEC14L4, OBSCN, PIF1, ZIC1, RASSF10, LRRC8C, HNF1B, TDRD10, CSRNP3, LRRC14, CILP2, TAMALIN, PDE4C, LHX8, SCAMP2, ALX4, DHX40, MYF6, TRPS1, RASSF1, CD34, SEL1L3, ITGB3, ITPR3, UAP1L1, DDAH2, KIF3C, DOCK6, MEIS1, ZSCAN12, KIFC3, NBEA, WIPF1, PTHLH, HEBP1, CCDC61, BARHL2, TRIP4, MIA2, ELOVL3, NMU, TRAK2, VPS9D1, SMIM3, ITGB5, ALDOC, VWA1, DYSF, MOB3B, PANX2, ZIC2, CACNA1I, UCHL1, NAV1, TNK1, HENMT1, HEATR4, KSR2, LVRN, TBX5, ALDH3A1, THRB, LTK, PRPH, THSD4, SYNE1, PEAK3, TNS1, ANXA6, NFE2L3, CBX2, ADM2, SH3BP2, SLC7A8, RARRES1, PPP3CC, PER1, TBX2, ITGA2B, MEGF10, SKOR1, KATNAL2, KLHDC7B, C16orf86, SH2D5, SCT, NR4A3, DNAH1, ABRACL, COL23A1, HOXD9

Column: Table_1.xlsx-S7-GeneID
Caption: severer pathological stage (P < 0.001), and lymph node metastasis (P = 0.039) ( **Supplementary Table S1**)  Click here for additional data file
Genes (1135): ST18, GFRA2, CCM2, FGF1, SLC12A5, FAIM2, PPP1R1B, TNNT3, ZBP1, XCR1, LMBR1L, NXF1, ARHGAP18, KCNAB2, VWA1, ARL11, DLX2, TSPAN13, DOK4, RRAS, PKN3, MFSD6L, INPP4A, NPY1R, PGM2L1, PRKD2, MORN3, CD38, PLCXD3, DOK7, TGM4, SHFL, YPEL2, TNNI2, PSME1, PPP1R18, CLDN11, SLC18A1, THEM5, KLRC3, COMMD3, LPAR2, WNK2, IFIT3, SEMA5A, CD70, DAPK2, DRAXIN, VAMP5, LIMK1, LY86, HYAL1, APOC1, NEURL1, RAB11FIP4, CX3CL1, PPP1R16B, PARP14, ZNF560, CIMIP5, RSPH9, PTPRG, TRMT44, BMP6, CHRDL2, KCNK6, ARID5A, PC, DMRTB1, LASP1, VNN1, DLGAP4, IL18BP, CYTH1, CDC42BPG, SECTM1, NFAM1, ICAM1, MAP6D1, MEI1, CPED1, ATG7, CCR5, LY75-CD302, KCP, ADRB2, TH, RUNX3, MSR1, ZFTA, CHKB, MEOX1, IL36R, NUP62, ADCY4, RNF149, ANK1, KLK6, PID1, GNAI2, SEMA3F, REC8, BMAL1, INPP5D, EFEMP2, CD53, MAST3, HRH1, YPEL5, AVIL, MTMR11, KLK10, LIMD2, HCAR1, TMEM102, RCSD1, RGS12, SLC29A3, KLK13, GZMK, ZDHHC2, BHMT, TMEM252, MDFIC, ARAP1, CYP21A2, YBX3, DYNC1I2, KLK11, IKBIP, PLIN2, VAT1L, PPP1R36, PML, NEFH, ANKDD1A, PTK2B, PRSS23, CLDN1, P3H2, CLCA2, FBXO48, TRANK1, CHST15, TJP2, C12orf42, FGR, CCRL2, STARD3, PADI2, CCR2, CD300LF, RALGDS, CD68, HPCA, MAPK15, IL18R1, KRT13, CCDC62, ZFYVE27, IRF7, FGF2, NLRP12, LPL, RAMP1, IL18RAP, ARHGAP25, PROCA1, FAM47E-STBD1, TENM4, BIRC3, EGLN2, FASLG, SYT8, IL33R, IRAK3, SFTPB, DOK2, TNR, RARRES2, NBEAL2, YPEL4, IRF1, HTR1D, KLHL6, TRIM36, ELF5, CLCF1, PPFIBP1, TNXB, AGA, ADCY6, HOXA2, EVA1A, LIF, DDAH2, PARP15, DZIP1, PTPN22, HEG1, ERICH5, CP, THEMIS2, C1R, SHISA3, TRIM29, CA7, FCGR1A, NANS, GABRP, DDX52, ST8SIA4, SKAP1, WIPF1, IRF5, SEC14L4, HCLS1, CAV1, P2RY12, CDKN1C, ACSS3, SLC22A17, KCTD12, RELT, ANGPT1, LINGO3, ARID5B, CACNG4, KIF3C, TNFRSF10C, ABTB2, NAALADL1, MATN4, ARRB1, SLC60A1, C1S, TLR1, FOLR2, MGARP, TXK, CD40, RIN1, C1QL2, SGCE, WNT16, JAML, SNX30, APLP2, TUBA1A, TBX21, CD3E, LRP4, EPN2, CPLX2, GFAP, DPEP1, MRPS6, OCA2, SIDT1, EPHA2, RHEBL1, PSTPIP1, HDAC7, UPK3A, GJB4, TAGLN3, SLC22A4, AQP5, LRATD1, GJA3, ZNRF2, C1QL1, COX6B2, PRX, DST, PRKAR1B, INA, OAS1, FGFBP1, TRIM35, MAFA, DMP1, MED12L, EFS, LAT2, STAT3, SPOCK2, XAF1, NGFR, GAL3ST4, SERPINB9, SYNDIG1L, APBB1, PSMB9, CORO1A, RGS18, IER3, BCL2L1, MYRF, SHISA8, HSPB2, VASN, CYP11A1, BCL6, TIPE2, PRMT8, PLA2R1, APOC2, LSP1, CRACR2A, CEP164, ARRDC2, LRRC25, NKAIN2, TMEM92, NCF1, ADAMTS8, STAT2, PIP5KL1, DLX6, PALM, ATP8B4, TRIM14, HPSE2, SNCAIP, ANKS6, CPA3, SYT16, HDC, KCNS2, SH3BP1, C1QTNF12, ICAM3, NRCAM, NT5E, IFIT5, TNFRSF1B, ADAM8, NPC2, SIGLEC9, CXCL14, REP15, FBXO27, SPAG6, COL7A1, TUBB6, SHISAL2A, A4GALT, ASTL, SHISA5, SLC5A3, RSPO4, CPA5, ATF6B, EVI2B, ESR1, ICAM5, KLK5, CDO1, IFT57, VWA5B1, TNFRSF11A, GPX2, TMPRSS12, IFIT2, PERM1, SHF, CDC25B, RXRG, TACC1, CDH6, MLXIPL, GNLY, TMC6, OPRL1, ITGB4, SLC52A3, MED17, KLK7, THEMIS, MSLN, STN1, BNIPL, ITGA4, PPP2R3A, CMKLR1, KIAA1217, FES, GRK2, NRBP1, KLK12, ECE1, APBB1IP, NCKAP5, HIP1R, NKX2-3, ERICH3, LEF1, UCHL1, ALOX5AP, IL1RAP, PIK3CD, ACAP1, SUSD6, PAQR8, GJC2, CD164L2, TSPAN9, REM1, GRB7, ACP5, ANXA5, SCN3A, IFNAR2, PHLDB2, ANKRD13D, HCAR3, PRELP, LGALS1, CHD5, VENTX, BHLHE22, SAMHD1, NSG1, TLR6, DTX3L, TDRD10, TOX2, DHH, NEDD4L, IGFLR1, SPECC1, GGTA1, CCL5, IL1R1, TLR10, MEDAG, DUSP5, SLC17A9, TMEM59L, INF2, GPR161, PLAU, MYO15A, SEPTIN9, PDLIM4, ODC1, ACTN4, SARDH, MAP4K1, GBGT1, VWCE, TOP6BL, ZSCAN4, KANK3, RASGRP4, RELB, LRRC52, PPP4R1, ITGA3, TP53I3, ACRBP, MTSS2, CSK, PLXNB2, TMEM216, CHRNB4, CXCL2, PLAAT3, SLC49A3, TPCN2, ANKRD65, ISLR2, TRIM38, CSF1R, TSN, CAPG, CLU, TIFAB, VSIR, IFI6, LAG3, IL6, DDR1, NPY, LRRK1, PLBD1, FRZB, CD300A, AMN, FZD5, NAV2, RUBCNL, WIPF3, RNH1, RAB31, MSC, FAM163B, RPH3A, NACAD, EPHA4, GALNT9, RGS1, PHLDA2, ZBTB49, GRM4, ITGAX, PLEKHN1, BMP5, IZUMO2, SLA2, GDNF, RASD2, BTBD10, NOD1, NFKBIE, SIGLEC1, ARHGAP9, ITGAM, IL23A, REEP2, BCAM, LY75, KCNN1, LRP8, ARHGDIB, KDM2A, ATP6V0D2, CAPNS2, NKAPL, MX2, ELL, GBP5, ALDH1A3, SIT1, HSPA1L, PAOX, STAT5A, MAP2, FSTL3, HSP90AA1, KDM4E, OSCAR, ARHGAP1, MAML2, COL14A1, APOL6, CDC42EP1, CTF1, SLC66A3, CAMK2N1, LGALS2, POLD4, TRPV2, LTK, KCNK15, PIK3R6, GIMAP4, VWA5A, TGFBR1, TAC1, ST6GALNAC4, HTR2B, SEMA7A, DUSP18, CAVIN1, TTLL11, RELA, HMGCLL1, PTGIR, MEX3C, GYPE, ZAR1, NECTIN2, TGFA, BNC1, SAMD3, GIMAP6, S100Z, APOE, FGF18, MCM5, TM4SF1, AP2M1, COBL, TNFRSF12A, PLCD3, MAPK11, SLC38A4, FPR3, MYD88, GGCT, PLAAT5, TNIP2, LEPROT, SMTNL1, VWA7, REEP1, SLC2A6, TESPA1, DHRS3, SIGLEC7, TLCD5, GFI1, WNT1, TINAGL1, DGKD, MPZL2, RASAL1, BEAN1, CD86, TMC8, SPIB, SGSM1, ADTRP, LCN6, C5orf58, INHBB, SLCO3A1, ANXA4, IFI44, ZNF648, PTPRN2, PLEK, DPYSL4, OR52D1, ITGA9, MBNL1, C10orf105, POU3F1, APOBR, CD300LB, FCRL5, MST1R, CAPN12, GJA4, TPRG1, WNT10B, SELENOP, PDE3B, RASGRP2, MACF1, PMEPA1, ELK3, SGMS2, MGP, PPP1R14C, ARHGAP10, PDZRN4, MYO5A, CRYGN, CDCP1, TCIRG1, GRB2, CD47, BMP4, OAS2, PNMA8B, CALY, IL1R2, FRMD8, TIAM1, HCAR2, PKP2, CAPN5, TUBB4A, MFNG, PLPPR4, TNFRSF10A, LDLR, PAM, IL12RB1, PLA2G2D, PTGER4, ALDOC, MSMO1, FAM3B, DENND1C, AJAP1, PLSCR3, RASGRF1, SH3GLB2, GAP43, GPRC5B, SUCNR1, AMIGO2, ITSN2, GALNT16, DLEU7, CHST8, TM4SF4, DOCK4, UBE2L6, SYNGR3, PCDHB15, TRAF3IP3, PLD4, TMEM140, PLTP, RAC2, TCF7, TMPRSS4, TIMP2, BTLA, NAPSA, FAM89B, PPP1R1C, AKR1B1, LGALS7, DDB2, HIPK4, FLT3LG, IL10RB, CSGALNACT2, OAF, CLIC1, EHBP1L1, VIP, SPI1, CARD6, IRF9, HNF1B, ATF7-NPFF, TMEM151A, PILRA, TPD52L1, SLC8A1, RARRES1, ARL14EPL, IQCN, HPCAL4, TACSTD2, MARCHF1, RGS10, ITPKC, CYB561A3, SLC2A5, CD109, GLCE, PRCP, CTSW, CFAP73, INPP5F, DEFB124, CD163, IFI44L, RUBCN, PIK3R5, CFTR, CLIP2, CREB5, SLC37A2, DLX1, GRHL3, ADGRG5, LAX1, RAB11A, GPR55, RASSF2, NCKAP1L, IRF3, OMG, FREM3, SERTAD1, SLC7A10, CD8B, KLK8, TOMM34, CARD10, TAGAP, MCOLN2, LRG1, YWHAB, MORF4L1, CXCL12, C7, INIP, MAP3K3, PEAK3, STOM, B3GALT4, ZNF385B, B3GNT6, CSRNP2, HSD11B1, TSPAN32, SPMIP5, CCR1, IKZF1, TMEM100, ENTPD2, SSH1, FBXO2, ADGRB1, PLIN5, ATP8B2, PTGER2, IL6R, ME3, TNFSF9, MSI2, SERPING1, CD4, GIMAP1, TNFSF14, TMEM163, ZSWIM3, PDLIM2, RBP5, DOCK2, CERS5, PARP9, CD6, CD200, RPA2, RRAD, CARD19, KIAA0930, CSF1, L3MBTL3, GSTM5, DCLRE1C, SEC14L2, RASGEF1A, C11orf86, DRC11, C1QTNF1, C4B, CBLC, FAM107B, ATP6V1B2, FUT7, ESPN, KCTD11, ANXA11, VAMP8, PRKD3, RNF34, SLC8B1, GJB3, PLAAT4, IFIT1, IMPDH1, SCN2B, C3, PKHD1, TCERG1L, LCN15, LIPA, KBTBD8, TGM1, CSTA, PRR15, ETS2, CRB2, SFXN3, TP63, KL, PCED1B, DBNDD2, RARG, SIPA1, ADD1, TBX1, BCAS4, LGALS7B, PTPDC1, ACSL5, NUP85, ATP10A, SPATA18, ZNF211, NXN, SCARA3, MVP, LTBP2, SH3BP2, TCL1A, FAM131A, SELPLG, GZMM, GIMAP2, IL10RA, ITPRIPL1, NAT1, GPR39, ADAMTSL3, PAFAH1B2, DPEP2, SLC7A4, GBP4, SYT6, TMEM131L, ISG15, RTN4RL1, LCN10, MYO7A, EVC2, CEP85L, GPR108, GABRA6, RASGEF1B, RCE1, KRTAP2-3, FEZ2, CD81, SSUH2, ZC3H12D, CPXM2, ADCY3, MED13, CD82, CRTC1, RRP7A, CRHR2, ACOT12, SKAP2, SEL1L3, TMEM273, SFN, TNFRSF25, SYNPR, TFEC, CALCA, SLC43A3, ST6GALNAC6, SSTR3, LIMA1, LRRC8A, SYNPO, DUSP2, ERBB2, RPS27L, MRPL14, PNMT, STK17A, RBM38, FZD10, GSDME, FAM110B, TBC1D2, CAV2, B4GALT6, NUDCD3, SNX5, MGAT4C, RGS13, HYAL2, FGF20, XKR7, RASSF1, PTH2R, CCR4, CD8A, BCL10, LMO7, EVI2A, TRNP1, NEDD9, LBH, CYTH4, LEPR, RSAD2, NXPH3, MS4A1, LY96, LRRC4, PHYHD1, ITGAD, VNN2, ITGB8, POU2F3, DAB2IP, FLT3, IFNGR1, GMIP, HMOX1, RBMS1, CRTC3, BIRC2, KRT15, SPMIP8, ERLN, RAB42, ECRG4, ELFN2, PHYHIP, SYNC, DHRS9, CMTM5, POLD3, FOXA3, HTRA4, CLDN10, HMGA1, CRMP1, CCKBR, NLRP7, TYMP, OAS3, CCDC136, TANK, SPMIP1, EGFR, SYT12, CCND2, LCN8, ITGB7, NFATC1, KATNA1, ADAMDEC1, UTS2R, LPAR5, NFATC2, FOXC2, RRAGA, SLIT3, TMEM63B, FOSL1, PTGS1, TEC, RPL39L, CFH, PRNP, ABCC3, MELTF, IGSF21, ART4, CERKL, FAM13B, GZMA, SLC4A11, GIMAP5, FUOM, PRDM8, CMTM3, CORO2A, TRPM2, NAGK, MYBPC2, GPSM3, PGM5, FAM110A, LRCOL1, IFFO1, GBP6, RYR1, SMAD3, IL12B, RUNX1, NAP1L4, DAPP1, LYG1, CST7, CTSH, IL2RB, EPS8L1, INMT, C11orf21, CAB39, IKZF3, SAMD11, POU6F1, TTC24, ENDOD1, CATSPERG, LYPD1, NHLRC4, OSBPL5, JAKMIP2, TNFRSF18, NRIP3, BEND4, EPHX3, PTPRO, PLEKHO2, NPR2, HS3ST1, CD163L1, RGS19, RET, AGER, GALNT12, GIMAP7, C6, SIPA1L1, LOXL4, CTXN1, NFKB2, CD5, NPAS3, TMEM156, ISYNA1, CRLF1, GLRA1, EEIG1, ZNF488, TMEM150B, MPZL3, TSKU, SLC22A1, VAV1, DGKA, HR, CALHM2, CD7, CXCL9, RABGGTA, GABRB2, CAT, PAPSS1, PITX3, TBC1D10A, CD276, SPOCK3, NUB1, LHX6, SRGAP3, PSME2, CPNE7, UBTD1, NECTIN1, RAB34, CD247, HEATR9, CLDN6, HLA-DOA, ARHGEF17, SDC4, CCR3, BNC2, DLEC1, TINCR, G0S2, MX1

Column: Table_1.xlsx-S7-Symbol
Caption: severer pathological stage (P < 0.001), and lymph node metastasis (P = 0.039) ( **Supplementary Table S1**)  Click here for additional data file
Genes (1132): PRSS23, CLIC1, CD300A, WIPF3, PLIN5, TCERG1L, COL7A1, DLX6, FZD10, CLDN1, MFSD6L, GBGT1, PEAK3, GFRA2, ERBB2, SAMD11, CAPG, TACSTD2, PLA2G2D, BHMT, RYR1, APOC2, SLIT3, ART4, MPZL3, FCGR1A, TBC1D10A, SLC4A11, RTN4RL1, TMEM100, TGM1, CD70, AGA, RCE1, PID1, APOE, CTSW, NKAIN2, SYNGR3, KCTD11, TMEM216, NAALADL1, PLIN2, LBH, SAMHD1, CD81, NHLRC4, TOX2, CCM2, POLD4, MORN3, IL2RB, IFIT1, PTGS1, ARHGEF17, IRF7, PRCP, ITGA9, ACSL5, DDAH2, PPP1R1B, GSDME, NPR2, OAS3, IFNGR1, DDB2, ITGAX, UPK3A, PRKD2, ZNF560, SCN2B, ISYNA1, TMC6, PPP1R18, BIRC3, KLRC3, SLC22A4, PLSCR3, SUCNR1, CERS5, CD86, RAB11FIP4, BCAS4, TNFRSF10C, PKHD1, ICAM3, INPP5F, CRB2, MAP4K1, SPOCK3, ODC1, NPY1R, ETS2, HSPB2, GZMA, ARHGAP1, L3MBTL3, FASLG, GIMAP7, ABCC3, CDH6, GPR108, PCDHB15, BMP5, CD53, CPA5, LIMD2, TRIM29, SPAG6, PAM, VAMP5, PAOX, TLR1, SGSM1, ARHGAP9, GPR39, DPEP2, MYD88, PTPDC1, KRT15, SNX30, MSC, PROCA1, INF2, CCR3, WNT16, REM1, LDLR, TMEM102, FOSL1, CPLX2, IL18RAP, RELB, LOXL4, LGALS7, ESR1, SHISAL2A, GLRA1, GABRP, GFAP, RASAL1, CDC42EP1, CD8A, FAIM2, KLK12, CAPN12, PARP9, EFEMP2, CD47, SSTR3, CD247, VIP, GNAI2, LRP8, PLXNB2, TMC8, NUP85, NCKAP5, DUSP18, CDCP1, GRHL3, SYNPO, ASTL, ALDOC, DMRTB1, COMMD3, CHST15, SLC60A1, ATF6B, LRRK1, ALOX5AP, TESPA1, TNFRSF10A, ITSN2, RPS27L, CTSH, YPEL5, EGLN2, MSR1, SIT1, FGF2, DYNC1I2, ANXA4, TDRD10, RUNX1, ECRG4, CRYGN, CEP164, ADCY4, MED13, PLAAT3, REEP1, TSKU, ZFTA, MST1R, GPX2, GSTM5, MYO15A, IRF5, CD276, NGFR, LPL, SH3GLB2, CDC42BPG, IFT57, SPIB, CCKBR, ZAR1, PDE3B, NLRP7, NPAS3, TRANK1, PTPRG, NXPH3, EVI2A, TNFRSF11A, IL1RAP, FAM110A, PDZRN4, LEPR, CSF1R, HPSE2, CAB39, PKP2, CA7, FAM131A, HNF1B, INA, SYT12, FREM3, SIDT1, CST7, HMGCLL1, CFH, THEM5, PCED1B, MEX3C, CCRL2, FBXO27, SYT16, KIF3C, MGP, LIMA1, PMEPA1, CTF1, HEG1, CLU, TGFA, AKR1B1, CORO2A, SLC43A3, CYB561A3, DHH, ARHGDIB, CLCA2, HPCAL4, CXCL2, TMPRSS4, IL12B, INHBB, SSH1, MLXIPL, MAML2, SEC14L2, CD82, IFI6, SLC38A4, SIGLEC7, TRMT44, CCL5, SIGLEC9, CCR2, PLA2R1, MAPK15, CLDN6, LRATD1, CPXM2, SECTM1, CHRNB4, DTX3L, TBX21, FGF20, SYT8, TIPE2, LRRC8A, ITGA4, GABRB2, AQP5, RIN1, PILRA, EVI2B, PSMB9, AMN, CMTM3, IFFO1, YWHAB, REEP2, ARHGAP10, PRMT8, LASP1, RNH1, TRIM35, TRPM2, MYRF, CYTH4, APOBR, FBXO2, RPL39L, EVA1A, VAV1, BCL6, PPP1R16B, FAM110B, ESPN, RNF34, HPCA, NANS, EPHX3, C1R, TGM4, ELF5, VWA1, ACTN4, GDNF, TAGLN3, FAM13B, CD163, LTBP2, GPR55, SPATA18, HCAR1, GNLY, MAP3K3, CHD5, GABRA6, MYBPC2, GYPE, ADTRP, SH3BP1, HMGA1, IGSF21, KLK8, NAT1, PSME2, MSMO1, IL10RA, IER3, PTK2B, CHRDL2, MBNL1, WNT1, RGS12, ATF7, BMP6, PTPRO, PRKD3, WIPF1, KIAA0930, PHLDB2, RRAGA, CCND2, DAB2IP, MVP, CARD6, DOK7, PRR15, KRT13, EHBP1L1, NAPSA, XCR1, P3H2, PPP4R1, DZIP1, SIGLEC1, RASGEF1B, TNNT3, KCNAB2, TRAF3IP3, KCP, BEAN1, PSTPIP1, TMEM59L, MRPL14, PTH2R, FAM47E-STBD1, CALHM2, CSF1, KDM4E, RABGGTA, LRRC4, CD200, TMEM252, SEC14L4, MS4A1, UTS2R, FGR, PGM2L1, FPR3, CMTM5, STN1, IGFLR1, CMKLR1, JAKMIP2, TMEM151A, GIMAP4, TNFRSF12A, ENDOD1, SSUH2, PHLDA2, FAM89B, EPN2, CD3E, NXN, BNC2, IL6R, CCDC62, POLD3, SKAP1, SLC7A4, SLC18A1, HTR1D, PRDM8, ZNF488, HS3ST1, LMBR1L, ELK3, IKZF3, RGS19, CYP21A2, NAP1L4, CD109, GJA4, TLCD5, MAFA, TUBB6, GZMK, ERLN, ITGAM, MYO5A, OR52D1, KANK3, SEMA5A, PAFAH1B2, FOXC2, GAP43, CORO1A, CRLF1, VWCE, TMEM140, IFIT2, TRNP1, FRMD8, GGTA1, PPP1R14C, ITGB7, CREB5, S100Z, HRH1, DST, LGALS1, EPS8L1, FAM3B, MEI1, VNN2, C1QTNF1, FLT3, DUSP5, TPCN2, SPI1, HYAL1, THEMIS, CARD10, SCARA3, KIAA1217, PTPRN2, GGCT, RGS10, DRC11, NFAM1, SHF, BMAL1, HSPA1L, SLC7A10, NFATC2, CSTA, LEF1, SEMA3F, NFKBIE, ATP6V0D2, SERPING1, ARRDC2, PPFIBP1, PIK3R6, LAT2, PPP1R36, KCTD12, ACRBP, YPEL2, IL1R1, MEDAG, PLPPR4, ITGB4, NPC2, TMPRSS12, BEND4, INMT, RPH3A, NBEAL2, FOLR2, SLC12A5, KCNN1, GBP5, NLRP12, TM4SF4, ENTPD2, DMP1, G0S2, RASGRF1, CYTH1, TPRG1, AMIGO2, SLA2, ICAM1, PLAU, DAPK2, INPP5D, TNR, IRF9, CLDN11, CDC25B, TNXB, MFNG, AGER, RAMP1, TGFBR1, TPD52L1, DRAXIN, GALNT12, TOP6BL, YPEL4, CBLC, RGS1, C11orf86, STOM, RAC2, B3GNT6, PNMA8B, LAX1, NT5E, SLC22A17, B4GALT6, DBNDD2, TIMP2, RSAD2, OMG, NECTIN1, PTGIR, PPP2R3A, HYAL2, DGKD, TMEM163, BNIPL, GPR161, STAT5A, LRRC52, ZDHHC2, DLX1, TMEM131L, CD38, CXCL12, ATG7, VAT1L, TIFAB, ZFYVE27, GRK2, RBM38, PARP15, STAT2, EVC2, LYPD1, ARL11, PSME1, MED12L, SFN, LIMK1, CLIP2, ANKS6, PAQR8, ATP8B2, SELPLG, OCA2, CARD19, ANXA11, DDR1, SLC8A1, NFATC1, SLC5A3, IL12RB1, APOC1, SGMS2, DUSP2, PPP1R1C, TM4SF1, INPP4A, ITGA3, PML, SH3BP2, CSGALNACT2, BMP4, PRX, ZBTB49, DOCK2, LEPROT, VASN, ELFN2, PLAAT4, SEMA7A, SEL1L3, BNC1, ISLR2, CRTC1, SRGAP3, ADAMTSL3, IFNAR2, C5orf58, TIAM1, RAB34, FCRL5, FBXO48, VNN1, GALNT16, PAPSS1, APLP2, PIK3CD, IKZF1, TCF7, EEIG1, RPA2, CHN2, NRBP1, NUB1, MCOLN2, CPED1, SHISA3, MDFIC, LCN10, TP53I3, KRTAP2-3, TAC1, ST6GALNAC6, C1QL1, EGFR, KLK6, CSK, TNNI2, TRIM14, TOMM34, FUOM, TJP2, TEC, ADCY3, ITGAD, DENND1C, HLA-DOA, SLC66A3, RRP7A, CFAP73, ANGPT1, MAP6D1, RALGDS, TNFSF14, ST6GALNAC4, NRIP3, MX2, BTBD10, PTGER2, GIMAP1, TLR10, FGFBP1, LPAR5, CEP85L, SPECC1, RHEBL1, NXF1, RBP5, SLCO3A1, ST8SIA4, PRELP, CHKB, CD40, MGAT4C, CRTC3, MCM5, GPSM3, HSD11B1, IL6, MRPS6, SHISA8, FAM163B, PALM, LTK, HCLS1, APBB1IP, CD5, HDAC7, KCNK15, HR, CIMIP5, CD164L2, NUP62, ATP10A, ANKRD13D, IL33R, VENTX, RELA, ARID5A, SERPINB9, COBL, ANKDD1A, ANXA5, LAG3, TRIM38, MPZL2, LY75-CD302, STK17A, LHX6, MSI2, ZC3H12D, SGCE, CDKN1C, ATP8B4, KDM2A, PLEK, CD7, TBX1, CD8B, CSRNP2, NKX2-3, SIPA1L1, CLCF1, TMEM273, TFEC, NFKB2, TBC1D2, AJAP1, SHFL, ADAM8, KLK11, MAST3, ATP6V1B2, CCR5, CFTR, RAB31, FEZ2, ZNF211, RSPO4, LGALS7B, DLEU7, EFS, MEOX1, DEFB124, XAF1, MAPK11, RGS18, BHLHE22, NSG1, TTC24, SFXN3, RELT, VWA7, LINGO3, ADAMTS8, IL18BP, PHYHD1, RASGRP2, DPYSL4, HOXA2, IMPDH1, ZNF648, PNMT, CAPNS2, CLDN10, CXCL9, RUBCN, GBP4, NOD1, ZBP1, NAV2, SLC8B1, CCDC136, APOL6, LIPA, ZNRF2, SLC29A3, GRB7, C1QL2, COX6B2, TXK, TMEM63B, TANK, GLCE, ADGRB1, PIP5KL1, CHST8, TMEM92, IL36R, CPNE7, LYG1, ICAM5, DCLRE1C, IZUMO2, SYT6, NAGK, EPHA4, TP63, RAB42, ANK1, IL1R2, APBB1, ST18, LY96, ERICH3, KBTBD8, TMEM156, RRAD, CD68, C11orf21, GFI1, SLC49A3, RCSD1, IL18R1, SERTAD1, IRAK3, C10orf105, STARD3, CRHR2, CRACR2A, C3, GJB3, TNFRSF25, IRF1, NEFH, RNF149, SAMD3, TUBB4A, RGS13, KL, SPMIP1, PRKAR1B, TENM4, ECE1, ABTB2, C6, PLTP, CYP11A1, SMAD3, TNFRSF1B, NEDD9, CRMP1, ISG15, CATSPERG, IL10RB, TINCR, ARID5B, TUBA1A, RASD2, TSPAN32, PHYHIP, OSCAR, RSPH9, GZMM, UBE2L6, CACNG4, RARRES1, A4GALT, CALCA, TNIP2, NRCAM, SKAP2, KLK5, CALY, SUSD6, FES, NCF1, CCR4, IQCN, RUNX3, MACF1, LCN15, CP, SLC37A2, IFI44, IFIT5, ARRB1, TAGAP, PLCXD3, ITPKC, GJA3, PLAAT5, ACAP1, PLBD1, CD163L1, IFI44L, ADCY6, SELENOP, ARL14EPL, SYNPR, BCL10, SDC4, TRIM36, SLC2A6, SLC17A9, FOXA3, KLK13, ELL, MTSS2, ADRB2, AVIL, PKN3, EPHA2, MORF4L1, OPRL1, CPA3, TMEM150B, HEATR9, TLR6, RASGEF1A, GIMAP5, PDLIM4, MYO7A, VWA5A, SYNC, TH, PLEKHO2, ADD1, CAPN5, IL23A, OAS2, HSP90AA1, KCNK6, UCHL1, MELTF, VWA5B1, DHRS9, HCAR2, DOK2, TACC1, POU3F1, MED17, PADI2, PTGER4, ME3, UBTD1, REP15, FGF1, MAP2, PTPN22, LRRC25, BTLA, PLEKHN1, RASSF1, SLC22A1, GIMAP6, ARHGAP18, DLX2, ALDH1A3, ARAP1, ACOT12, FZD5, FRZB, SYNDIG1L, LRCOL1, TNFSF9, HTR2B, C12orf42, SNX5, SPMIP5, TSPAN9, RASGRP4, FAM107B, NECTIN2, C4B, THEMIS2, CD6, MGARP, NCKAP1L, BCL2L1, RRAS, RARG, OAF, CAV2, ERICH5, WNT10B, TTLL11, SIPA1, MTMR11, CTXN1, LCN8, CX3CL1, YBX3, HIP1R, ACP5, NEDD4L, GMIP, DOK4, ZNF385B, C1S, KLK7, SPMIP8, PLCD3, MATN4, RARRES2, SCN3A, HDC, OAS1, MX1, TSPAN13, PITX3, C1QTNF12, RASSF2, PRNP, LIF, HIPK4, ANKRD65, ZSWIM3, ITGB8, LY75, COL14A1, LCN6, PDLIM2, TRPV2, NACAD, HTRA4, P2RY12, SARDH, RAB11A, CD4, MSLN, FSTL3, JAML, RUBCNL, KATNA1, TYMP, DPEP1, CAVIN1, ITPRIPL1, PGM5, LRP4, ADGRG5, WNK2, RXRG, CAT, KCNS2, LMO7, DOCK4, TNFRSF18, VAMP8, XKR7, SNCAIP, PC, GJB4, VSIR, HCAR3, LRG1, ACSS3, DGKA, DAPP1, GRB2, POU2F3, GRM4, FUT7, INIP, SHISA5, IFIT3, GBP6, LY86, ZSCAN4, TCIRG1, SFTPB, NUDCD3, LGALS2, GIMAP2, KLK10, AP2M1, HMOX1, CCR1, CAMK2N1, DLGAP4, CD300LB, DDX52, RET, PARP14, CAV1, BCAM, B3GALT4, CXCL14, ARHGAP25, LPAR2, NEURL1, OSBPL5, DLEC1, NPY, STAT3, FLT3LG, CD300LF, PLD4, GPRC5B, SMTNL1, GALNT9, TSN, C7, FGF18, NKAPL, TINAGL1, CERKL, SPOCK2, PERM1, SLC2A5, DHRS3, CDO1, SLC52A3, PIK3R5, IRF3, GAL3ST4, IKBIP, LSP1, RBMS1, BIRC2, REC8, KLHL6, ADAMDEC1, GJC2

Column: Table_1.xlsx-S9-Gene_Mutated
Caption: severer pathological stage (P < 0.001), and lymph node metastasis (P = 0.039) ( **Supplementary Table S1**)  Click here for additional data file
Genes (47): TG, PPM1D, HMCN1, LTBP2, PRRC2A, DISC1, ZFHX3, COL6A6, ITPR2, BRAF, PIK3CA, PKHD1, CACNA1G, BDP1, DNAH3, PCNX2, TTN, DNAH9, LRP1, PTPRZ1, PDZD2, RYR2, SPTA1, KMT2A, PIK3R5, COL5A3, ALPK3, HRAS, MUC5B, MUC16, TENM2, DNAH2, RYK, USP9X, PCNT, TACC2, NRAS, OTOF, PCDH11X, ADGRV1, DYNC1H1, FBLN1, FCGBP, WDR33, KMT2C, ATM, PLEC
